Gene lists read by software from the paper's tables and supplementary files (Rummagene). Names were converted to human gene symbols, whatever the organism studied; row order is not kept.

Genes (159): ABCA12 ABCB11 ABCC2 ABCG2 ABLIM3 ADAMTS3 ADAMTS6 ADAMTS9 ADGRG2 ADGRG7 ADGRL3 AFAP1L2 ANKRD6 ANPEP AOX1 APOBEC3G ARL14 AZGP1 BASP1 BMP7 BOC BST2 C3 CA12 CALB2 CAPG CAPN6 CCND2 CD74 CDA CDH11 CEACAM1 CFI CHI3L1 COL6A3 CP CRIP2 CRYAB CX3CL1 CXCL14 DCN DEPTOR DKK1 DNAJB4 DNER EMP3 EREG EVI2B FBLN1 FBXO32 FGFR2 FN1 FREM2 FRMD3 GABRA2 GABRP GALNT5 GDA GEM GJA5 GPM6B GPRC5A GPX2 HAS2 HS3ST3B1 IFI44L IFITM1 IGFBP2 IGFBP4 IL17RD IL1RAP IL20RB IL31RA ISYNA1 ITGB3 ITPRID1 KCNJ15 KLHL13 KLHL4 KLK5 KRT23 KRT81 KYNU LCN2 LINGO2 LOXL4 LPXN LRP1B MAMDC2 MCF2 MGP MLLT11 MMP13 MYEF2 MYLK NGFR NT5E NTRK2 NUAK1 OR5M10 PADI2 PCDHB10 PCDHB14 PCDHB16 PCDHB2 PCDHB4 PCDHB9 PDE1C PELI1 PER3 PGM2L1 PI15 PLAC8 PLCB1 PLXDC2 POSTN PPP4R4 PTGES PTPRZ1 RAET1E RARRES1 RASGRP1 RHOJ ROPN1B RRAGD S100B SEMA3E SEMA6A SERPINA3 SESN3 SLC15A2 SLC47A1 SLC6A14 SLC7A11 SLIT3 SMARCA1 SNRPN SOSTDC1 SPARC SPRY2 SRGN ST6GALNAC2 SULF1 SYCP2 TENM2 TGFBI THY1 TMPRSS11E TMTC1 TPM1 TREM2 TRIB2 TRPV4 UNC5C VIT VTCN1 ZNF32 ZNF385D ZNF680
Column: pone.0009201.s008.xls-Table_S2-Table_S5_Genes_display_4-fold_difference_in_expression_levels_between_MCF10AT_and_MCF10CA1h
Caption: the MCF10A, MCF10AT, MCF10CA1h, and MCF10CA1a cell lines are included in Supplementary Tables S4, **S5**  Genes display 4-fold difference in expression levels between MCF10AT and MCF10CA1h. The values are log2(MCF10CA1h/MCF10AT). The genes included here have log2ratio >2 or log2ratio <−2.(0.05 MB XLS)  Click here for additional data file

Genes (144): AADAT ABCA12 ABCB11 ABCC2 ACAT2 ACSL1 ACSS2 ADAMTS1 ADAMTS9 ADGRG2 AGR2 AKR1B10 ALDH3B2 ANKRD1 ANXA6 ARL14 AS3MT BOC BSPRY CA12 CAPG CAPN6 CASP14 CCND2 CD74 CDH11 CDH2 CEACAM5 CEACAM6 CEP170 CFH CFI COL4A1 CX3CL1 CXCL14 CXCL8 CYP51A1 DKK1 DOCK10 EDIL3 EFEMP1 ELAPOR1 FAP FAT2 FBXO32 FGFBP1 FN1 FRMD3 GALNT5 GDF15 GHR GJA5 GLT8D2 GPRC5A H1-3 H1-5 H3C1 HAS2 HMCN1 HMGCS1 HS3ST3B1 IFITM1 INSIG1 KYNU LIPH LIPK LRP1B LSS LXN MALL MLLT11 MME MMP2 MPP1 MSMO1 MT1E MVD MYLK NAALADL2 NGFR NPNT NRG4 NUAK1 OR5M10 P3H2 PADI1 PAPPA PECAM1 PI15 POF1B PPARGC1A PPP4R4 PRR16 PRSS8 PRUNE2 PSCA PTPRZ1 RHOF RHOJ RNF150 ROS1 S100B S100P SC5D SCEL SCNN1G SEMA6A SLC27A6 SLC2A9 SLC5A1 SLC6A14 SLIT3 SLPI SMARCA1 SNAI2 SNRPN SPDEF SPRR1A SPTSSB STC1 SULF1 SULT1E1 TBX18 TC2N TCN1 TENM2 TFCP2L1 THY1 TIMP3 TM4SF19 TM7SF2 TMEM45A TMPRSS13 TMPRSS4 TNFRSF11B TNFSF9 TREM2 TSPAN1 TSPAN15 VIT ZNF385D ZNF558 ZNF680 ZNF91
Column: pone.0009201.s010.xls-Table_S4-Table_S7_Genes_display_4-fold_difference_in_expression_levels_between_MCF10CA1h_and_MCF10CA1a
Caption: MCF10AT, MCF10CA1h, and MCF10CA1a cell lines are included in Supplementary Tables S4, S5, S6, **S7**  Genes display 4-fold difference in expression levels between MCF10CA1h and MCF10CA1a. The values are log2(MCF10CA1a/MCF10CA1h). The genes included here have log2ratio >2 or log2ratio <−2.(0.05 MB XLS)  Click here for additional data file

Genes (180): ACAT2 ACSS2 ADD2 ADGRG7 AGR2 AKR1B10 ALDH3B2 ALDOC ANKRD6 AOX1 AXL AZGP1 BAG2 BASP1 BHLHE41 BSPRY BST2 C3 CALB2 CAPS CASP14 CCDC80 CD180 CDA CDH13 CDH2 CEACAM1 CEACAM5 CEACAM6 CFH CHN1 CHRNB1 CLDN7 COL6A3 CP CRIP2 CTSV CXCL8 CYB5R2 CYP4F11 CYP4Z1 DCN DEPTOR DMBT1 DSEL EHF ELAPOR1 EMP3 ENPP3 EREG EVI2B EYA1 FAP FBLN1 FGFBP1 FN1 FTL GABRA2 GABRP GDA GDF15 GNG11 GPX2 GRHL1 GUCY1A1 H1-3 H1-5 H3C1 HBEGF HMGCS1 HSD17B11 HSD17B7 IFI44L IGFBP2 IL13RA2 IL17RD IL20RB IL31RA IL7R INSIG1 ISYNA1 KCNJ15 KLHL13 KLHL4 KRT81 LCN2 LIF LINGO2 LIPH LIPK LOXL4 LSS LTBP1 LXN MCF2 MGP MMP13 MMP2 MPP1 MT1E MT1F MT1G MT1X MT2A MVD NAALADL2 NPNT OCLN PADI2 PADI3 PCDHB10 PCDHB13 PCDHB14 PCDHB16 PCDHB2 PCDHB9 PDE1C PDGFRL PECAM1 PER3 PI15 PI3 PLAC8 PLCB1 PLEKHB1 POF1B POSTN PPP1R1B PRLR PRR16 PRSS8 PRUNE2 PRXL2A PSCA PTHLH RARRES1 RHOBTB3 RNF182 ROS1 S100P SBSPON SCD SCNN1G SERPINA3 SERPINB13 SERPINE1 SLC15A2 SLC1A1 SLC5A1 SLC6A14 SLFN11 SLPI SNTB1 SPARC SPDEF SPOCK1 SPRR1A SPTSSB SRGN STC1 SULT1E1 SYCP2 TBX18 TC2N TCN1 TFPI TGFBI TIMP3 TM7SF2 TMEM45A TMPRSS4 TMTC1 TNFRSF11B TRPV4 TSPAN1 TSPAN15 UNC5C VTCN1 ZNF32 ZNF558
Column: pone.0009201.s009.xls-Table_S3-Table_S6_Genes_display_4-fold_difference_in_expression_levels_between_MCF10AT_and_MCF10CA1a
Caption: MCF10A, MCF10AT, MCF10CA1h, and MCF10CA1a cell lines are included in Supplementary Tables S4, S5, **S6**  Genes display 4-fold difference in expression levels between MCF10AT and MCF10CA1a. The values are log2(MCF10CA1a/MCF10AT). The genes included here have log2ratio >2 or log2ratio <−2.(0.05 MB XLS)  Click here for additional data file

Genes (122): ALDH1L2 ALDH3A1 AQP3 ARL4C ARSI ART3 ATF7IP2 BCL11B BCL2L11 BDKRB1 CALB2 CCDC80 CD24 CD36 CDA CDH19 CLDN4 CLU CMKLR2 CMTM7 CYP1A1 CYP4F11 CYP4F3 DAPK1 DIO2 DLL1 DPYSL3 DUSP6 ELF3 EMD ENC1 EPSTI1 ERRFI1 ETV1 ETV4 ETV5 EVI2B EYA1 F3 FBXO17 FBXO32 FIBIN FKBP10 FLNA FZD7 GABRA2 GDF15 GPAT3 GUCY1A1 IGFBP3 IL1RN IL7R INPP4B ITGBL1 JAM3 KCNK2 KHDRBS3 KLHL13 KLK6 KMO KRT14 KRT16 KRT6A LAMA4 LCP1 LRAT MAFB MAMDC2 MAOA MGP MIA MSLN MYEOV NME5 OLR1 PHLDA1 PLA2G7 PLAT PLEKHF1 PLPP4 POSTN PROS1 PRXL2A PXMP4 RAPGEFL1 SELENBP1 SEMA3A SEMA3D SEMA3F SERPINA3 SERPINB13 SERPINE1 SERPINE2 SERTAD4 SH3TC2 SLC1A1 SLC20A1 SLC47A2 SLCO1B3 SLCO1B3-SLCO1B7 SLFN11 SMARCA1 SOSTDC1 SPARC SPRED1 SRGN STAC STC2 TAGLN TCN1 TFPI THBS1 TLR4 TMTC1 TNC TNFSF10 UBASH3B VCAN VIM WWTR1 ZNF185 ZNF558
Column: pone.0009201.s007.xls-Table_S1-Table_S4_Genes_display_4-fold_difference_in_expression_levels_between_MCF10A_andMCF10AT
Caption: comparisons among the MCF10A, MCF10AT, MCF10CA1h, and MCF10CA1a cell lines are included in Supplementary **Tables S4**  Genes display 4-fold difference in expression levels between MCF10A andMCF10AT. The values are log2(MCF10AT/MCF10A). The genes included here have log2ratio >2 or log2ratio <−2.(0.04 MB XLS)  Click here for additional data file

Genes (19): ANXA7 ASCC1 CDH23 CFAP70 CHST3 DDIT4 DNAJB12 DNAJC9 ECD MCU MICU1 MRPS16 NUDT13 OIT3 P4HA1 PLA2G12B PSAP SLC29A3 SPOCK2
Column: pone.0009201.s006.xls-Sheet1-Unnamed_3
Caption: If this interpretation is correct, the 19 genes located within the dup(10q22) region (Supplementary **Table S3**)  This table has the list of genes that are mapped in 10q22.1 CN gain region.(0.03 MB XLS)  Click here for additional data file

Paper: PMC2821407
